Paper: PMC9157009 (part 2 of 2)
Source: Rummagene, which extracts columns of genes from supplementary tables. Genes are given as human symbols even where the study used another organism, and not in the table's order.

Column: mmc2.xlsx-overlaps_between_screens-Major_et_al; mmc2.xlsx-genes_from_each_screen-Major_et_al; mmc2.xlsx-Major_et_al-Gene_Symbol
Caption: Table S2 Identifying overlap in published screens
Genes (1489): TRIM33, PGK1, BANK1, PRPF8, MBNL1, NPTX2, EIF2AK3, VASH1, HDAC6, OR10J1, PHF2, NUSAP1, C18orf54, MRPL55, ADAM15, TMEM41B, PIAS1, FFAR4, MKRN1, GPHB5, ZNF468, PIM1, CIDEA, AKNA, GLI1, PNMA8B, UBE2B, EPB41L3, RPL18A, BCL2L14, SUMO4, LRRIQ3, ENSA, NEK6, RFC3, USP53, CDC37, NXNL1, CD276, ARID1A, SMARCA5, MTMR3, PLGLB2, CDCA7L, AKAP8L, WIF1, DGAT1, MKI67, SLAMF8, OSMR, KRTAP19-1, CCDC88B, EXOSC10, SIM2, UCK2, ADGRF4, EIF4E, TK2, IL10, PLAGL2, IPO5, DXO, SEL1L, UBE2I, PEX2, TRAF4, KLRC3, RANBP2, H2BC14, PPEF2, NMU, NFKBIA, KCTD5, FNDC11, SLC17A4, INF2, MED21, FBXW11, LLGL2, F5, HLA-A, DLG5, PPP2R2A, SCN2B, HSP90AA1, ANXA3, CYLD, SF3A3, FBXO3, KRT4, ZZZ3, KLF11, PIAS4, SYN2, SHC1, LAMB1, FUBP1, ZMAT5, EDA, WNT4, H2AP, SNRNP70, ANAPC2, CYP26C1, MAPKAPK3, RARA, GPBAR1, NCSTN, TBC1D5, SLC6A17, KLF1, PMPCA, SYNE1, NACA, PYGO1, MCM3, CDC26, NR1D2, KXD1, GRM5, MEPCE, MKNK1, KLRD1, TTLL5, WNK3, TIGD2, PGM3, BRD7, SOX14, SMARCB1, ECE2, MED23, INTS6, FIBP, SYT1, TIMP2, RFX7, CLDN9, ADGRF5, FAM110B, CDC42, ZC3H4, ZNRF3, BLID, JMJD1C, SMYD2, P4HA3, DYRK3, HSPA12B, SAA1, SCNN1D, SENP6, ST3GAL3, SENP7, SNRPA1, LRRC1, MAGOH, TACR2, TAF1A, RPF1, MAML3, FIS1, MAP1A, CXCL12, INO80, SUMO2, CAMK2B, PLXNA1, GRINA, RASA2, LRP6, BCL9L, TSFM, CENPQ, ERBB3, AMN1, CDK12, CFAP70, APC, CD247, FBXO32, BOLA3, ITK, NAPEPLD, NOS1, PRSS8, GPR173, WNT11, SCYL1, DNAH8, PLD5, FBXO11, LACTB2, WNT3A, POLH, CHAF1B, GABBR1, CHD1, KMT2A, USP29, PSEN1, AATF, PRICKLE2, PAK3, SLC4A11, WDR81, FAM151B, CHRM2, ZNFX1, F13A1, USP54, NEK1, PRDM15, ACER2, CES1, USP7, CCL23, NINJ2, KANK1, XKR6, MAP3K7, DNAJA2, DNTT, EGR1, ZBTB32, ARMC6, APOL1, KDM8, ITCH, OXA1L, ERCC3, HSPA6, MATK, DNAJC6, CPLANE2, C11orf68, NTF4, QRFP, PPP1CC, CD151, CHRNB1, SLC5A6, PHOX2B, PDLIM2, SCN4A, CRISP1, GSK3B, KDM4C, NTPCR, LARS2, TLE1, ALG6, DAAM1, CDKN2A, GCSAML, FOXO3, GJA8, KCTD9, PRDX5, PLXNB2, ZNF589, BMX, LIMS2, DOCK4, PIP4P2, RPS6KB1, TTC21A, DACT2, JARID2, CSAG1, CSNK2A2, ENPEP, UBE2Z, CACNA1A, HERC2, PCK2, PKD2, KCTD2, GSS, TCF7, CLK1, XPO6, MGST3, PCDHGC3, MPHOSPH9, FUNDC2, JPH3, PROK2, ILRUN, ANKRD6, NUS1, TRIM37, CAMKMT, KDM5D, CTR9, ZC4H2, KRTAP4-4, DPP4, TSPAN31, FUT6, WDR5, NFE2L3, PRMT5, SIRPG, RASGRP3, RIMBP2, KHK, EIF4EBP3, BCL6, EML4, NKX1-1, CEMIP2, CIBAR1, CHD4, MVD, GTF2F1, SMAD4, OR9H1, BTRC, APBA1, POLR2G, SELENOH, DSC2, CSK, BRCA2, TXNDC12, YIPF1, WFDC10B, HUWE1, UBE2D3, ZNF417, RAD17, KLF6, TM9SF3, HR, FCRL6, CTBP2, PID1, COL11A2, PLLP, FGR, INSIG2, SLC2A3, HDGF, NHS, AGGF1, MFSD2A, ZDHHC1, CSAG2, CLCNKA, MYO5B, ADAT3, ACYP2, ATP13A4, SMYD3, RAB17, CIAO2A, CISD1, DUSP6, SEC24C, PUS1, INPP5B, ARID3B, LMTK3, GPX7, GAS1, RGS2, SKP1, EHMT2, CDC73, CORO2A, PSMB10, GNRHR, PCDH12, PRKX, RPS21, ZNF669, ZNF263, DUSP2, SRI, PPP1R12B, PTPRF, EDN3, STX1B, TKFC, KRTAP12-3, TCTN3, ZNF213, ZNF8, SENP2, WFIKKN1, LRRK1, ABCA6, AKT1, MAP3K10, H1-4, JMJD6, DNASE1L2, ATP8B2, DDX19B, KDM6B, STARD6, H2AC18, ATXN7, SYN1, PPIAL4A, FAM9B, FSIP1, NPFFR1, KIF15, MOXD1, B4GALT4, LACTB, IKZF1, CXCL2, PEX5, OPA3, PDE8A, AFP, PLK1, SENP8, MRC1, DNAJC16, CTNNB1, FBXL7, RAB10, EIF4A2, MYO3B, CDH23, USP26, CEACAM5, BEND5, NHERF1, CCDC32, SLC28A1, LCA5L, RBBP4, TBL1X, IL18, ERCC6, TRIM16, MMP1, PCGF3, SNX9, MECOM, VAV2, TMEM8B, KLK8, GLUD1, SKIL, SLC2A1, PSMD2, ODAM, CERS3, KEAP1, CCR10, TF, NPM2, ACSM5, TOMM40L, CUL3, RASGEF1B, TSPAN15, IAPP, SCAND1, ZNF479, MANSC1, A4GNT, USP9X, SOX1, DIO2, CRMP1, LHB, ZNF221, OAT, IFNK, SSR1, PORCN, WDR31, DHTKD1, KCNH3, FZD5, G2E3, SLC9A5, HSPA9, POU1F1, DBH, CLDN2, GTSF1, RPUSD4, IZUMO2, ZBTB48, CACNA2D4, PAWR, ZNF93, PFAS, LDLR, RBKS, SMARCD3, NUCB2, APPL1, TSG101, SOD1, ABCA7, RUVBL1, SLC9A2, RGS16, HNRNPC, TEX13B, SLC13A3, PROSER1, RANBP9, FNDC5, SMARCD2, GLP2R, G6PC3, DHX40, DACT1, SLBP, ATF4, CDH16, FAM186B, USP36, HNRNPA1, ARRB1, MACROH2A2, CTBP1, AP5S1, NIPSNAP2, FBXO7, FEN1, PTGS2, ITPK1, BAZ1A, AGRN, GUK1, SPATA20, SARS2, PRMT8, ETV6, CD207, ANGEL1, QPRT, CRYBB2, TRABD, PLCG1, IL27, OSBPL11, PPP1R15A, ANAPC4, PYDC1, FEV, GLIS1, TNFRSF10D, PCYOX1L, NFE2L1, TMPRSS11D, RET, HERC4, ANKRD13B, RAI14, LRRC26, DUX1, DPP9, PLPP4, BTF3, DIS3L, SUMO3, BCAP31, GRK6, PROCR, KIAA0319, MMP16, PKDREJ, HEPH, TESPA1, CUEDC2, AMER1, DDX11, ACP2, TNIP2, ZNF57, ZER1, LONRF2, CRYGN, FLOT1, UBXN4, GRIP2, CDC42EP2, ITGA11, LGALS1, ADCYAP1R1, GPR84, SRSF11, PHKA2, ZNF582, ACVR2A, SDHAF2, UQCR11, CSF3, ZNF385A, STK11, PDZRN3, HLA-F, SMARCA4, ZHX2, MFSD8, DDX27, RPS28, CDK5, IFIT5, SRC, ATRIP, CTRC, FOXE3, ADGRG5, LEF1, RPS8, CBY1, FCRLB, CTPS1, OSGIN2, MAST2, SENP5, RETREG2, IRGC, GPR153, PIAS3, SH2B3, PTK6, BCL6B, EIF2AK2, QPCTL, PEAK3, BPIFC, ZBED3, RANBP1, PFDN5, CSF1, RPGRIP1L, MTMR14, RTF1, NLGN1, KAT2A, CIDEB, SMARCE1, CCER1, C19orf53, ZNF543, CXXC5, GK2, CIMIP5, ETHE1, GCKR, STK10, ABCF2, PYCARD, KDM3B, NUCB1, USP12, YBX2, PNPT1, MMP13, TDRD6, FOS, SALL1, IL3RA, PXMP2, PLIN3, RTRAF, CRKL, VPS37D, PRKCI, HDAC9, CDK18, USP1, CDK11B, ACADL, GDA, TNRC6C, WNT9B, SIAH1, KAT5, SLC8A3, SLC4A5, CXXC4, PIAS2, FLT4, PCSK2, FOXP4, WDR36, EPHA4, PELI1, GUCY1A1, ALKBH5, SEMA6B, CYP4A11, ARID1B, TXNRD1, CHD8, TRIM3, S100G, PAG1, CXCL10, GKAP1, UTF1, AASS, LBX1, NFATC2IP, DENND4B, RING1, RAPGEF2, DNAAF9, LRRC15, CHRNA5, USP6, CFTR, ZDHHC17, BFSP2, USP5, MYLK, MCC, EEF1A2, PAAF1, MKRN2, USPL1, SLC22A23, TRIM27, MYC, TIMM8B, DCLK1, BSCL2, POLD4, HCRTR1, NOTCH4, MAP2K3, AMFR, SETD7, CILK1, PDE2A, HIGD1A, USP2, NPHP3, OPN1LW, GALNT7, LYSMD2, SLC6A2, METTL16, MEGF10, SPATA13, AWAT2, CHPT1, SETMAR, PLEKHG4, PALB2, KBTBD8, USP40, ADCY6, KHDC1, FBLN5, NPHP4, PINK1, ZNF132, EARS2, EFNA3, FGF8, SNURF, DZANK1, SPX, ACP6, PPIF, PFKM, KLK14, SEMA4C, GSE1, GPI, TOE1, MAPK13, ASB13, SOCS3, CEACAM21, SMARCC1, PHF5A, SRGAP3, UBE2R2, RPS6KA2, PGPEP1, CCDC69, PITX2, PRICKLE4, FER, NECTIN2, CYP2F1, WDFY3, KRT39, MYDGF, OXER1, DNAH1, LRRTM1, PTPRM, TLE6, CLDN14, GCDH, NQO2, SLAMF9, PA2G4, MON1A, PAF1, EPO, ST8SIA1, COPG1, HLA-DOB, KDM5B, STK17A, ITGA7, YBX1, C1D, RAD54L, PRR14, NAV1, SUMO1, SLC2A9, ITIH5, RANBP10, PEDS1-UBE2V1, DNAJC27, COL20A1, TMEM39A, MIF4GD, TMEM158, KDM4B, TACSTD2, KANK2, CTSE, H3-4, PNPLA2, CYP26B1, NFE2L2, ACADSB, SESN2, BAG4, TNFSF13B, DIXDC1, ESRRA, ACAD8, MMP19, SMARCC2, SLC39A10, SNRPD2, RPGRIP1, BDNF, NUP153, CCDC171, PKD1, RNF139, TESMIN, FAF2, GCK, MRGPRE, GABRE, ACO2, EED, CSTF1, CA2, WNT5B, PCDHGB1, FIGNL1, PSMA4, SGCE, PPEF1, HNRNPUL1, EMC1, GRIN1, AK2, HCST, PIF1, MLLT6, HHLA1, BPNT2, EXO1, ROPN1L, TRAK2, ECM2, CNOT3, HHATL, SCTR, P2RY11, SLC47A2, USP34, SLC29A4, RHOBTB3, LHFPL5, GNAI3, PHB1, PTPA, C20orf141, BCL9, GFRA4, BSN, GPR68, MAGEC3, SLC25A38, CXCL3, ICE2, PIERCE2, NEXMIF, SQSTM1, KLRC2, ERICH5, GLE1, ZNF462, NIBAN2, TAF4, SMAD3, SIRPB1, MC5R, VSTM4, USP21, SLC26A4, BAIAP2L1, WHR1, AXL, CKMT1A, PRRG3, SLC15A3, TDP1, USP44, GNL3L, SPO11, GPR157, TMED1, ERMN, SF3B3, PRMT1, BCAN, GABARAPL2, OAZ1, FBLIM1, SLC7A1, CTNNBIP1, FLG, TPST2, ARID3A, ARID5A, UBD, PCBP1, DACT3, SSH2, TPSAB1, MED12L, SLC71A1, CHD6, PAXIP1, PRMT6, SLC22A9, EIF1AD, PGM2, TIMP3, CACNG1, TAGLN, NEO1, COMMD6, ACACB, GGTA1, NDUFV1, STK35, REEP1, RRP9, MLH3, INTS1, WDR82, HIC1, KIAA1549, NDUFB8, SKIC8, JSRP1, OR6C2, CDK17, UHMK1, AGMAT, PLEKHM1, RNF133, ZYX, PFKP, TMEM63A, SERTAD3, OSBPL3, FRRS1L, AP3B1, LDHD, SIAH2, CCL11, SLPI, ZMIZ2, DDX54, SNCB, OPLAH, MUC19, CNOT1, KLHL11, ATM, PLCB2, ADAM32, IDE, HDAC2, NEB, LTBP3, PPIB, ECEL1, RPRML, SNRPD3, EXOSC9, CARM1, PSMA6, RUVBL2, LOX, HTATSF1, TCF7L2, AKT2, STX1A, NUP54, ZDHHC8, GIMAP1, EPHA5, WDR83OS, KDM4A, VCX3A, TAX1BP3, CLDND2, UMPS, ARID4B, TIMM17A, HNRNPCL1, KDM5C, GRIK1, ZRSR2, PYGO2, NR2C2, B4GALNT2, AXIN1, CHMP2A, ZNF142, S1PR2, ACAA1, EPPK1, HDAC8, MRPL49, USP3, POMC, USP16, TLE2, ZMYM4, DSTYK, LIN37, PTPRH, C3AR1, ARID4A, RORA, PIP4P1, CDC40, KDM7A, CNGA3, RBP3, HCN1, BLNK, PCNA, M6PR, POLR2E, CYP26A1, IFT56, ANKRD24, PIM3, MORN2, KIF1B, RAB2A, TRDMT1, KIF26B, MCL1, MOCS1, DFFB, PES1, USP47, ADIPOR1, MAP3K19, RNF213, LRRN2, H2BC9, FBXO38, UTP18, YTHDF1, SORT1, KRT37, KCNJ15, SLC7A11, HLA-B, PRMT2, FXYD5, LRRC75A, TCAF1, DHX33, ATP1A2, CSNK1E, HRG, PSMB7, SRGAP1, NOL3, USP39, BRINP3, TNFSF4, FGF4, MAP3K8, RAB8B, KCNC4, HIPK2, ZNF689, STK40, USP45, CD2BP2, PYGM, RCOR3, CRBN, LEFTY2, EP400, SMARCA2, SENP3, SSPN, REPS2, MOCS3, LYSMD3, SMYD1, AAK1, S100A1, ZFPM1, TAB1, CLN5, GDI1, KRTAP9-2, USP24, USP11, GSTZ1, FBXL12, CDH5, EZH2, SLC47A1, APC2, BRAT1, NCKIPSD, CD81, RUFY3, VAMP2, CEP290, GJA9, NF2, HPGD, EIF4A3, ATAD3A, ASCL2, CES3, IL23A, USP38, WNT7B, NLK, CASP8AP2, ALAS2, TMEM139, MAG, FBXL15, SLC25A39, SF3A1, KCNQ2, INA, HSPD1, TRAK1, PAX7, ALMS1, TNFRSF13C, SLC39A9, TARS1, ZNF382, HMGN2, SYT8, C2CD5, HACD4, PRMT3, SYT16, MIPOL1, KLK9, IGF1R, ZNF107, MTRR, USP8, SH3GL3, RNF7, PRY, EPHA3, TUBB3, TNS3, RPS16, A1BG, GATA4, E4F1, MCMBP, MASP2, BRCA1, OR2G2, AHNAK, RWDD2B, DIO3, CGA, FAM86B1, SLC27A4, TWF1, ARID2, FOLR3, PRG2, ATF7IP, TP53INP2, ANKRD52, NCBP1, PDE7B, A2M, RNF25, GPSM1, TRIM73, LRP2, CREBBP, ZNF197, BLOC1S5, TTC7A, FGF21, ARF5, DDAH1, PLEKHA8, PPIP5K2, KCNJ3, BDP1, SLC9A6, NBEAL1, TRIM74, RARG, LACC1, PURG, KIAA1328, HGSNAT, KDM4D, REEP2, USP4, JMJD4, ENC1, ZNF319, PRMT7, EDEM3, PALM, LAGE3, GPX4, USP49, IQUB, SBNO1, KRT1, TRIM28, HBA1, KLHL12, PPP1R3E, KDM3A, UGT3A1, ICAM1, AMER2, BOP1, AGRP, DPP3, USP48, SLC33A1, RNF19A, JAK2, ARVCF, RANBP3, C4orf17, RACK1, KIR3DL3, PHB2, FCAMR, LNPEP, FBXO33, SEMA4A, NKX3-1, KIF6, CDC14A, QTRT1, ZFTRAF1, BANF2, SLC5A11, DUSP29, PRPF6, POFUT3, RTF2, NAGK, PAIP2, NINJ1, DERL3, NKAPD1, RSRC1, ARHGEF7, DNTTIP1, MAP4, SASS6, DPF2, BCR, KRTAP11-1, HSPA4, TSPAN7, CGGBP1, IL13RA2, NIPSNAP1, PYCR1, MAMSTR, TP53, MMP9, PPP1R16B, USP42, IRS1, GSK3A, ZNF248, MLLT1, RHOD, KRT38, ZFAND3, PTK7, HUNK, USP37, SERPINA1, USP46, ALDH8A1, CDCA2, NPC1L1, SACK1C, SYN3, TCF7L1, NOVA2, RLBP1, LATS1, KCNK13, AXIN2, CCNB1, ZBTB26, KCND3, MEP1A, PTGER3, KSR1, CLSTN3, COLEC12, KIAA1549L, COPRS, LRBA, PRPF18, NT5C2, NUP107, NLGN3, SAE1, KRT86, CNTN2, TCF3, KCNMB4, VAV1, USP27X, COX5B, AAR2, GPR55, SRPX2, ADAMTSL5, B3GALT5, GLB1L3, DNMT1, MDN1, EHD2, OGFR, KRTAP21-2, UBL5, SMAD5, ZNF205, MASP1, SLC25A31, VAV3, FBXO17, JRK, PALLD, SMR3B, CDKN3, PDK2, DHH, TCF4, RIF1, USP25, LEO1, OLIG1, GPER1, CNOT7, SMYD4, GPX1, GTF2E2, AGBL3, ASIC3, POLR2H, PDGFRB, BICRA, PRPF19, PHACTR2, CUTA, PACSIN1, NYX, ACVR2B, HOXB3, ITPR3, MEX3D, MANF, PGAM1, NPHP1, ANKRD2, SMARCD1, F2RL1, P3H3, ZNF572, AMER3, SLC25A37, GJA5, BANF1, SYT7, SLK, TRRAP, MMP15, OAF, CCL16, BAIAP2, AURKB, GANC, ZNF211, TRIP10, ELK1, GPRC5A, CCNH, CFAP20DC, CXCR5, PSG9, ADK, TREM1, SYT12, C1QTNF9, UCHL5, SLC26A11, SLC10A4, CLEC4G, ZRANB1, PCDHA8, CALCB, ADAM21, MMP3, EXOSC6, AQP4, ZNF335, MRC2, RNF146, BLOC1S3, APEX2, FRAT1, PRSS23, MROH7, HNF1A, SLC37A2, SMYD5, FZD4, PPP2CA, ZSCAN1, PIK3C3, USHBP1, PCDH17, MMAA, UBA5, GRM1, NKX3-2, CAPZA3, AKAP5, WEE1, SLC25A34, RENBP, GPR152, SERPINA9, NUP214, CCDC80, SLC45A4, PRPF40B

Column: mmc1.xlsx-B_-_Filtered_SAINT-Unnamed_1
Caption: Table S1 Protein-protein interaction networks
Genes (515): SLC12A2, TBC1D10B, RALGAPA2, ARVCF, PACS1, FERMT2, PPP1R9A, UNC5B, RDX, SBF2, SNTA1, EIF4B, ESYT1, GPR176, FARP2, SCAMP3, PCDH10, OCRL, GIT1, PPFIA1, MYO18A, USP54, MICALL1, VANGL1, GPRIN3, PAK4, EXOC3, ZC3HAV1, TRIOBP, ANKS1A, BLTP1, AGAP1, ITGA6, CUL7, PPFIBP1, SLC20A1, KIF26B, CHMP4B, ARHGAP35, CNNM4, CLDND1, VIPAS39, ABCC1, GOLGA4, MAP4K4, PPP1R13B, SLC4A4, AGFG1, SNAP47, ZDHHC8, CDC42BPB, DOCK7, LRP6, MYO1E, PKN2, EEPD1, PCDH7, PODXL, TAOK3, RABL6, LNPEP, NECTIN2, EHD1, CSNK1G1, DVL3, C1orf198, CBARP, DENND6A, TANC1, RNF19A, CEP131, GPR50, JUP, SLC29A1, SLITRK3, RAB3GAP2, NUMB, PARD3B, WDR20, ROBO2, SACK1B, MYO6, FRMD4B, C2CD5, RICTOR, BUB1, PAG1, PTPRG, SEMA6A, PARD3, PPP1R12C, ASAP1, RUNDC3B, STK10, AHNAK2, C1orf226, AKAP12, PRR5, SRGAP2, STRADA, CRYBG3, LAMTOR1, NHSL2, FTSJ1, RALGAPA1, TJP2, PHACTR2, PCNX3, JAM3, ARHGAP32, SLC12A6, SPECC1, CPNE8, NHSL3, LZTS2, TRAF7, PSD3, NHSL1, ERC1, FAT1, EPHA2, EPB41, NCAM1, SLITRK5, NCK1, NOTCH3, DST, WDR13, NISCH, NOTCH2, LRBA, SCARF2, CTNNB1, STOM, ATP2B4, ARHGAP5, STXBP1, DTNA, FAT4, RASSF8, NECTIN3, ZDHHC14, SEMA4C, MARK2, SLC7A5, PI4KA, TENM4, PIK3R3, GPATCH1, STX6, ESYT2, TNS3, FAM171A2, KLRG2, APC, MARVELD2, SYTL4, SNX29, ARHGAP39, ADD1, AAK1, MACF1, USP6NL, BMP2K, LIMD1, CSNK1G3, CCDC88A, PHACTR4, EHD4, MPRIP, ARHGAP21, SNAP23, ADAM22, APBB2, ERBB2, SLC4A7, ANK3, MINK1, DISP1, CDC42BPA, SNX1, HECTD4, AP4E1, ROBO1, SNTB1, ADGRB3, FARP1, ANKRD26, FAM171A1, GPRIN1, ZFYVE9, STK11, AHNAK, KIF16B, PPFIA3, SCAMP1, ZYX, ADGRA3, PSKH1, ARHGAP22, SRCIN1, WASF1, DAG1, SNAP29, PATJ, PKP4, STXBP4, ABI1, CC2D2A, SNX9, WASHC2A, TFRC, DVL2, ADGRL2, SAV1, DSC2, BAIAP2, MGA, SART1, BSG, LRIG3, FLVCR1, MAGI1, ATP2B1, RBSN, TENM3, RAB11FIP1, FRMD6, UTRN, TBC1D10A, GRIP1, BLTP3B, RPS6KC1, MARK3, EVI5, TIAM1, KCNB2, WDR44, SYNJ2, CDC42EP1, CTNNA1, RABGAP1, SIPA1L1, TMEM132A, SLC4A2, LGR4, UACA, DEPDC1B, SHB, PTPN14, RAB11B, FMNL2, ANKS6, STXBP3, MVB12A, SLC12A4, LZTS3, SLC12A7, STX7, PLD1, EPB41L4B, IQGAP2, ARL15, TTK, DOCK6, TSC2, ANKRD50, MCC, IGF2R, SNX2, TTC7B, LRP2, FMN2, PHLDB2, IFNGR1, YES1, ABCC5, SH3D19, SCRIB, SYNJ1, CASK, MCAM, RALGAPB, FIG4, MICAL3, EPB41L3, CSNK1G2, CTNNAL1, INSR, DVL1, EFR3A, TP53BP2, MID2, IGSF3, NHERF2, AKAP11, XPR1, PPFIBP2, STEAP3, PKP2, EXOC1, KIAA1217, CDC42EP4, GAB1, NIBAN2, RELCH, TTF2, PIK3R1, CTNND1, SHKBP1, BCR, TULP3, PCNX1, ENSA, ADCY9, SHANK2, SBF1, EPB41L1, EPB41L5, VPS8, PTPN13, LTAP1, CSPG4, SYDE1, ATP7A, DEPDC7, OCLN, EPS15L1, SWAP70, TRPM7, CELSR2, SLC19A1, PACS2, PALS1, KANK1, SYNRG, PLCH1, CCDC88C, NEO1, MPDZ, YKT6, SHROOM3, KRIT1, AMOTL1, CCDC8, GAREM1, ADGRL1, AFTPH, STAM, ATP9A, FAM193A, VTI1B, PLEKHA1, DMD, CORO7, CEP55, PHLDB1, SPTBN2, SEPTIN7, IQGAP1, MTOR, SIPA1L3, PAK2, RAI14, CTNNA2, DLG5, TMEM94, PCDH9, TRPM4, CASKIN2, PIKFYVE, AFDN, DLG1, HYCC1, RASAL2, S1PR3, NHERF1, PLEKHA7, VPS33B, BICD1, EPB41L2, FLOT1, CXADR, LATS1, PKN3, SLC38A2, PLK1, APBB1, MYO1D, EPB41L4A, FLOT2, PRICKLE1, SDK2, ECE1, ZFYVE16, SPTBN1, LLGL1, CCDC102A, KIF14, STIM2, ERBIN, TLN1, KIAA1671, CACHD1, SLC3A2, PKN1, PLEKHA5, DENND4A, MERTK, KIAA1549, CDON, ATP7B, APPL1, SLC38A1, DZIP1, GPRC5C, EXOC4, ADD2, CIBAR1, CDC42EP2, KIRREL1, ARHGEF26, EFNB1, CTDSP2, RAB11FIP5, LMTK2, SDK1, TMEM237, PPP1CC, CCNYL1, SLC39A10, MPP1, EPN1, TJP1, ROR2, LIN7C, ABLIM1, SLC6A15, NOTCH1, FAM135A, MPP7, ZDHHC5, HEG1, LRP8, SH3PXD2A, FCHSD2, STX10, SH3BP4, NOS1AP, PTPN3, IRS4, PLCB3, DAAM1, CADM4, EFR3B, GFOD1, GJC1, STON1, PLXNA1, OSBPL8, RPGRIP1L, LRATD2, LRSAM1, JPH1, CDH2, CNKSR3, FZD3, SPTAN1, KIDINS220, ANGEL1, MAP3K21, NUMBL, PLEKHO2, CNOT12, TNIK, PTPRJ, CEMIP2, PIK3R2, DSG2, WDR6, SNTB2, DOCK9, CDCA3, REPS1, PEAK1, DENND4C, RALGPS2, SLC39A14, GFOD2, NAV1, EHBP1, WLS, RNF19B, GJA1, MAGI3, CC2D1A, RAB11FIP2, EGFR, ILDR2, ITSN2, CNNM3, VANGL2, ROR1, ANKRD46, EPHA3, GRIPAP1, ADAM17, MIB1, ITGB1, NF2, LSR, ADD3, H2AC6, CCDC85C, SEPTIN8

Column: mmc1.xlsx-C_-_Filtered_for_Heatmap-Unnamed_1
Caption: Table S1 Protein-protein interaction networks
Genes (60): ZDHHC8, MAGI1, PKN1, CDC42BPA, RAI14, RPGRIP1L, CTNNB1, FAT1, CSNK1G3, RUNDC3B, DAAM1, WDR13, PIK3R3, KIF16B, APC, AAK1, NF2, BUB1, ARVCF, DLG5, DVL3, NOTCH2, VANGL2, SNTB1, GFOD2, SNTB2, EPHA2, VANGL1, CDC42BPB, ARHGAP39, CSNK1G2, SLC39A10, ERBB2, CSNK1G1, BCR, GFOD1, PRR5, AHNAK, PLXNA1, TTC7B, CLDND1, CELSR2, KANK1, XPR1, TRIOBP, LRP2, BAIAP2, TSC2, NEO1, CDH2, MCC, SEMA4C, RNF19B, BLTP1, ZYX, DVL2, EPB41L3, PKN2, NOTCH1, KIF26B
